Source: Rummagene, which extracts columns of genes from supplementary tables. Genes are given as human symbols even where the study used another organism, and not in the table's order.

Genes (6): TLR4, TLR3, TLR1, TLR2, TLR6, TLR5
Column: pone.0143473.s001.docx-0-Primer_name
Caption: (Takara) using SYBR Premix Ex Taq (TaKaRa). Quantitative PCR was performed with appropriate primers (**S1 Table**)  Sequences of primers for detection of TLRs gene expression.Primers were designed according to previous report [19].(DOCX)  Click here for additional data file

Paper: PMC4666463
